Source: Rummagene, which extracts columns of genes from supplementary tables. Genes are given as human symbols even where the study used another organism, and not in the table's order.

Genes (60): OR6P1, OR1G1, OR11G2, OR6A2, OR2J2, OR8B3, OR2D2, OR56A4, OR2T8, OR10J5, OR51E1, OR5A1, OR5I1, OR10A6, OR5K1, OR51E2, OR2A25, OR5A2, OR2T6, OR10A5, OR2J3, OR2G2, OR10A4, OR10A2, OR2W1, OR2D3, OR2B6, OR7D4, OR4Q3, OR8D1, OR10G4, OR51L1, OR13A1, OR7C1, OR2T29, OR1D2, OR2T7, OR5K3, OR10H4, OR2B11, OR52A1, OR5B3, OR2T4, OR4E1, OR2AG2, OR4C15, OR5P3, OR1A1, OR10G7, OR2AG1, OR5L1, OR2T1, OR2T11, OR4E2, OR4P4, OR11H6, OR1C1, OR10G3, OR5AN1, OR2AT4
Column: pbio.3002442.s014.docx-0-OR_subtype
Caption: process signals from tears, in Experiment 2, we expressed 62 human olfactory receptors (ORs) (**S1 Table**)  Screening for human olfactory receptor activation by tears in vitro.The table summarizes the screening after OR activation in vitro, of 62 human ORs, induced by tears and trickled saline. The results are depicted in Fig 1. P values of one-tail paired t test comparison between solvent (CD293 medium) to 3.6% (v/v) tears or saline. Activ = considered as activated receptor, Inhib = considered as inhibited receptor. The corresponding p-values depicted in the table.(DOCX)  Click here for additional data file

Genes (20): OR2D3, OR2AG2, OR5P3, OR8B3, OR5A1, OR56A4, OR4E1, OR5L1, OR10H4, OR2J2, OR7C1, OR6P1, OR6A2, OR10G4, OR2G2, OR10J5, OR10G7, OR10G3, OR13A1, OR11H6
Column: pbio.3002442.s002.xlsx-Tears_raw_data-Unnamed_0
Caption: > 2.24, all uncorrected p < = 0.05 (S3 Fig and S1 Table and **S2 Data**)  S2 Data is an Excel file containing the data from the screening assay for ORs’ activation.The response of 62 ORs to tears is specified in tubs T1-6. The tab named “Tears raw data” summarizes the response of all 62 ORs and the PCI empty vector to tears. The response of 62 ORs to trickled saline is specified in tubs S1-6. The tab named “Saline raw data” summarizes the response of all 62 ORs and the PCI empty vector to tears. In each tab, there is the Luciferase readout (LUC) and the Renilla readout (RL) for tears (in quadruplicate) and for CD293 stimulation medium (in quadruplicate) for each OR. The headings on each column and row allow for orientation.(XLSX)  Click here for additional data file

Paper: PMC10734982
